Paper: PMC12278443
Source: Rummagene, which extracts columns of genes from supplementary tables. Genes are given as human symbols even where the study used another organism, and not in the table's order.

Column: REP-24-0390.nxml-Table_2-Gene_symbol
Genes (40): AGR2, ANXA1, ANXA2, ANXA5, ANXA8, APOA1, C3, CA2, CALR, CD109, CDH2, CDSN, CLIC1, COL6A3, COMT, COPB1, CYP4B1, DCXR, EEF1A1, ENO1, HSPA5, LAMP2, MIF, OVGP1, P4HB, PARK7, PHB1, PLXNB2, PPIA, PRXL2A, RAB11A, RACK1, RARRES1, S100A11, SERPINB1, SERPINB5, TACSTD2, TMED10, VDAC1, VDAC2

Column: supplementary_table_1.xlsx-List_proteins-Unnamed_2
Genes (494): ABHD11, ABHD14B, ACADM, ACADSB, ACADVL, ACAT1, ACLY, ACO1, ACO2, ACSF2, ACSS3, ACTG1, ACTN1, ACTN4, ADD1, ADD3, AGR2, AHCY, AHNAK, AK1, AKR1B1, AKR7A2, ALB, ALDH18A1, ALDH1A1, ALDH1A2, ALDH2, ALDH3A2, ALDH6A1, ALDH7A1, ALDH9A1, ALDOA, ANXA1, ANXA2, ANXA4, ANXA5, ANXA8, AOX1, AP2B1, APEX1, APMAP, APOA1, ARF1, ARG1, ARHGDIA, ARPC4, ASRGL1, ATIC, ATP1A1, ATP5F1A, ATP5F1B, ATP5F1C, ATP5MG, BANF1, C1QBP, C3, CA2, CALR, CAND1, CANX, CAPG, CAPN1, CAPS, CAPZA1, CAST, CAT, CCAR2, CCT2, CCT3, CCT4, CCT6A, CCT7, CCT8, CD109, CDH1, CDH2, CDSN, CFL1, CIRBP, CKAP4, CKB, CLDN1, CLIC1, CLTC, CNDP2, COL1A1, COL6A3, COMT, COPA, COPB1, COPB2, COPG1, COX5B, CRIP2, CROCC, CROCC2, CS, CSN1S1, CSN2, CSN3, CSTB, CTNNA1, CTSD, CYB5B, CYB5R3, CYP27A1, CYP4B1, DBNL, DCTN2, DCXR, DDB1, DDOST, DDX1, DDX17, DDX31, DDX39B, DDX3X, DDX6, DHX9, DLST, DNAH9, DNAJB6, DSC2, DSG1, DSG2, DSP, DSTN, DYNC1H1, DYNLRB2, EEF1A1, EEF1D, EEF1G, EEF2, EFHD2, EFTUD2, EIF3A, EIF3L, EIF4A1, EIF4A2, EIF4A3, EIF4G1, EIF4H, ELAVL1, ELOB, ENO1, EPCAM, EPHX1, EPHX2, EPPK1, ERLIN2, ERP29, ERP44, ESD, ETFA, ETFB, EXOG, EZR, FASN, FH, FKBP11, FKBP2, FKBP4, FLNA, FLNB, FLNC, FUBP1, FUS, G3BP1, G6PD, GALM, GANAB, GAPDH, GDI2, GFAP, GFPT1, GMPPB, GNAI2, GNB1, GOT2, GPI, GPX1, GSN, GSTA1, GSTP1, GTF2I, H1-0, H1-10, H1-3, H1-4, H2AC4, H2AZ1, H2BC11, H2BC12, H4C1, HADH, HADHA, HADHB, HAL, HBB, HDGFL3, HNRNPA1, HNRNPA2B1, HNRNPA3, HNRNPC, HNRNPD, HNRNPF, HNRNPH1, HNRNPH3, HNRNPK, HNRNPL, HNRNPM, HNRNPR, HNRNPU, HPRT1, HSD17B10, HSP90AA1, HSP90AB1, HSP90B1, HSPA1A, HSPA2, HSPA4, HSPA5, HSPA8, HSPA9, HSPB1, HSPD1, HSPE1, HSPH1, HYOU1, IDH1, IDH2, IFT122, ILF2, ILF3, IQGAP1, IQGAP2, JUP, KCTD12, KHSRP, KPNB1, KRT1, KRT10, KRT14, KRT17, KRT18, KRT19, KRT2, KRT3, KRT5, KRT6A, KRT7, KRT75, KRT78, KRT8, KRT9, LAMP2, LASP1, LCP1, LDHB, LMNA, LMNB1, LMNB2, LRBA, LRRC47, LZTFL1, MACROH2A1, MACROH2A2, MANF, MAP4, MAT2A, MATR3, MDH1, MDH2, ME2, MECP2, MIF, MTHFD1, MVP, MYH14, MYH9, MYL6, MYL9, NACA, NANS, NAP1L1, NAP1L4, NAXD, NDRG2, NDUFS1, NME2, NONO, NOP56, NPEPPS, NPM1, NSFL1C, NUCB1, NUCB2, NUCLEOLIN, NUDT21, NUMA1, OGDH, OVGP1, P4HB, PABPC1, PAFAH1B3, PAICS, PARK7, PCBP1, PCBP2, PDHB, PDIA3, PDIA4, PDIA6, PDLIM1, PDLIM4, PDLIM5, PDXK, PEBP1, PFN1, PGD, PGK1, PGLS, PGM2, PHB1, PHB2, PHGDH, PKM, PKP1, PKP2, PLEC, PLXNB2, PNP, PPIA, PPIB, PPL, PRDX1, PRDX2, PRDX3, PRDX4, PRDX5, PRDX6, PRMT1, PRXL2A, PSMA2, PSMA3, PSMA6, PSMB1, PSMB3, PSMC3, PSMD1, PSME1, PSME2, PSPC1, PTBP1, PTGR1, PUF60, PYCR3, PYGL, QDPR, RAB11A, RAB1B, RAB2B, RAB5B, RAB5C, RAB7A, RACK1, RAN, RARRES1, RBM39, RBMX, RNH1, RPL10A, RPL11, RPL12, RPL13, RPL13A, RPL14, RPL18, RPL22, RPL23, RPL23A, RPL27, RPL27A, RPL30, RPL4, RPL6, RPL7, RPL7A, RPLP0, RPLP2, RPN1, RPN2, RPRD1B, RPS10, RPS16, RPS18, RPS19, RPS2, RPS25, RPS3, RPS3A, RPS4X, RPS7, RPS8, RPS9, RPSA, RRBP1, RTN1, RTN4, RTRAF, RUVBL1, RUVBL2, S100A11, S100A2, SAFB, SAR1A, SCAMP3, SCFD1, SCN2A, SCP2, SEC14L3, SEC22B, SELENBP1, SEPTIN11, SEPTIN9, SERPINB1, SERPINB5, SERPINH1, SET, SF3A1, SF3B3, SFPQ, SLC25A5, SLC25A6, SND1, SNRPA1, SNRPE, SOD2, SPTAN1, SPTBN1, SQOR, SRSF1, SRSF10, SRSF3, SSR1, ST13, STT3A, SUCLG2, SULT1A1, TACSTD2, TAGLN2, TALDO1, TARS1, TCP1, TGM1, TGM2, TKFC, TKT, TMED10, TMPO, TPI1, TPM3, TPPP3, TRA2B, TRIM28, TST, TTLL12, TUBA4A, TUBB, TUBB2B, TUBB4B, TUFM, TXN, TXNDC5, U2AF2, UBA1, UBC, UBE2N, UBQLN1, UGGT1, UQCRC2, VAMP3, VARS1, VCL, VCP, VDAC1, VDAC2, VPS35, WDR1, YBX1, YWHAB, YWHAE, YWHAQ, YWHAZ

Column: supplementary_table_2.xlsx-List_all_samples-Unnamed_2
Genes (500): ABHD11, ABHD14B, ACADM, ACADSB, ACADVL, ACAT1, ACLY, ACO1, ACO2, ACSF2, ACSS3, ACTG1, ACTN1, ACTN4, ADD1, ADD3, AGR2, AHCY, AHNAK, AK1, AKR1B1, AKR7A2, ALB, ALDH18A1, ALDH1A1, ALDH1A2, ALDH2, ALDH3A2, ALDH6A1, ALDH7A1, ALDH9A1, ALDOA, ANXA1, ANXA11, ANXA2, ANXA4, ANXA5, ANXA8, AOX1, AP2B1, APEX1, APMAP, APOA1, ARF1, ARG1, ARHGDIA, ARPC4, ASRGL1, ATIC, ATP1A1, ATP5F1A, ATP5F1B, ATP5F1C, ATP5MF, ATP5MG, BANF1, C1QBP, C3, CA2, CALR, CAND1, CANX, CAPG, CAPN1, CAPS, CAPZA1, CAST, CAT, CCAR2, CCT2, CCT3, CCT4, CCT6A, CCT7, CCT8, CD109, CDH1, CDH2, CDSN, CFL1, CIRBP, CKAP4, CKB, CLDN1, CLIC1, CLTC, CNDP2, COL1A1, COL6A3, COMT, COPA, COPB1, COPB2, COPG1, COX5B, CRIP2, CROCC, CROCC2, CS, CSN1S1, CSN2, CSN3, CSTB, CTNNA1, CTSD, CYB5B, CYB5R3, CYP27A1, CYP4B1, DBNL, DCTN2, DCXR, DDB1, DDOST, DDX1, DDX17, DDX31, DDX39B, DDX3X, DDX6, DHX9, DLST, DNAH9, DNAJB6, DSC2, DSG1, DSG2, DSP, DSTN, DYNC1H1, DYNLRB2, EEF1A1, EEF1D, EEF1G, EEF2, EFHD2, EFTUD2, EIF3A, EIF3L, EIF4A1, EIF4A2, EIF4A3, EIF4G1, EIF4H, ELAVL1, ELOB, ENO1, EPCAM, EPHX1, EPHX2, EPPK1, ERLIN2, ERP29, ERP44, ESD, ETFA, ETFB, EXOG, EZR, FASN, FH, FKBP11, FKBP2, FKBP4, FLNA, FLNB, FLNC, FUBP1, FUS, G3BP1, G6PD, GALM, GANAB, GAPDH, GDI2, GFAP, GFPT1, GMPPB, GNAI2, GNB1, GOT2, GPI, GPX1, GSN, GSTA1, GSTP1, GTF2I, H1-0, H1-10, H1-3, H2AC4, H2AZ1, H2BC12, H4C1, HADH, HADHA, HADHB, HAL, HBB, HDAC1, HDGFL3, HNRNPA1, HNRNPA2B1, HNRNPA3, HNRNPC, HNRNPD, HNRNPF, HNRNPH1, HNRNPH3, HNRNPK, HNRNPL, HNRNPM, HNRNPR, HNRNPU, HPRT1, HSD17B10, HSP90AA1, HSP90AB1, HSP90B1, HSPA1A, HSPA2, HSPA4, HSPA5, HSPA8, HSPA9, HSPB1, HSPD1, HSPE1, HSPH1, HYOU1, IDH1, IDH2, IFT122, ILF2, ILF3, IQGAP1, IQGAP2, JUP, KCTD12, KHSRP, KPNB1, KRT1, KRT10, KRT14, KRT17, KRT18, KRT19, KRT2, KRT3, KRT5, KRT6A, KRT7, KRT75, KRT78, KRT8, KRT9, LAMP2, LASP1, LCP1, LDHB, LMNA, LMNB1, LMNB2, LRBA, LRRC47, LZTFL1, MACROH2A1, MACROH2A2, MANF, MAP4, MAT2A, MATR3, MDH1, MDH2, ME2, MECP2, MIF, MTHFD1, MVP, MYH14, MYH9, MYL6, MYL9, NACA, NANS, NAP1L1, NAP1L4, NAXD, NDRG2, NDUFS1, NME2, NONO, NOP56, NPEPPS, NPM1, NSFL1C, NTPCR, NUCB1, NUCB2, NUCLEOLIN, NUDT21, NUMA1, OGDH, OVGP1, P4HB, PABPC1, PAFAH1B3, PAICS, PARK7, PCBP1, PDHB, PDIA3, PDIA4, PDIA6, PDLIM1, PDLIM4, PDLIM5, PDXK, PEBP1, PFN1, PGD, PGK1, PGLS, PGM2, PHB1, PHB2, PHGDH, PKM, PKP1, PKP2, PLEC, PLXNB2, PNP, PPIA, PPIB, PPL, PPP1CB, PRDX1, PRDX2, PRDX3, PRDX4, PRDX5, PRDX6, PRMT1, PRXL2A, PSMA2, PSMA3, PSMA6, PSMB1, PSMB3, PSMC3, PSMD1, PSME1, PSME2, PSPC1, PTBP1, PTGR1, PUF60, PYCR3, PYGL, QDPR, RAB11A, RAB1B, RAB2B, RAB5B, RAB5C, RAB7A, RACK1, RAN, RARRES1, RBM39, RBMX, RNH1, RPL10A, RPL11, RPL12, RPL13, RPL13A, RPL14, RPL15, RPL17, RPL18, RPL22, RPL23, RPL23A, RPL27, RPL27A, RPL30, RPL4, RPL6, RPL7, RPL7A, RPL9, RPLP0, RPLP2, RPN1, RPN2, RPRD1B, RPS10, RPS13, RPS16, RPS18, RPS19, RPS2, RPS25, RPS3, RPS3A, RPS4X, RPS7, RPS8, RPS9, RPSA, RRBP1, RTN1, RTN4, RTRAF, RUVBL1, RUVBL2, S100A11, S100A2, SAFB, SAR1A, SCAMP3, SCFD1, SCN2A, SCP2, SEC14L3, SEC22B, SELENBP1, SEPTIN11, SEPTIN9, SERPINB1, SERPINB5, SERPINH1, SET, SF3A1, SF3B3, SFPQ, SLC25A6, SND1, SNRPA1, SNRPE, SOD2, SPTAN1, SPTBN1, SQOR, SRSF1, SRSF10, SRSF3, SSR1, ST13, STT3A, SUCLG2, SULT1A1, SYNCRIP, TACSTD2, TAGLN2, TALDO1, TARS1, TCP1, TGM1, TGM2, TKFC, TKT, TMED10, TMPO, TPI1, TPM3, TPPP3, TRA2B, TRIM28, TST, TTLL12, TUBA4A, TUBB, TUBB2B, TUBB4B, TUFM, TXN, TXNDC5, U2AF2, UBA1, UBC, UBE2N, UBQLN1, UGGT1, UQCRC2, VAMP3, VARS1, VCL, VCP, VDAC1, VDAC2, VPS35, WDR1, YBX1, YWHAB, YWHAE, YWHAQ, YWHAZ

Column: supplementary_table_3.xlsx-Isth_vs_Amp_Pre-Unnamed_2
Genes (10): CD109, COMT, DNAJB6, ETFA, KRT3, NUCB2, PFN1, PRDX6, PSMC3, UBA1

Column: supplementary_table_3.xlsx-Isth_vs_Amp_Post-Unnamed_2
Genes (17): ALB, ALDH3A2, ANXA4, ANXA8, CD109, CKB, GTF2I, KRT19, LASP1, OVGP1, PDXK, PKP1, PNP, PSMB3, RPS3, TGM1, TPPP3

Column: supplementary_table_3.xlsx-Pre_vs_Post_Isth-Unnamed_2
Genes (21): C1QBP, CAT, CRIP2, CROCC2, CS, CSTB, DDX1, DDX31, DYNLRB2, GAPDH, KRT8, LASP1, MACROH2A2, MATR3, PAFAH1B3, SCP2, SNRPE, SSR1, TPPP3, TUBB4B, YWHAZ

Column: supplementary_table_3.xlsx-Pre_vs_Post_Amp-Unnamed_2
Genes (6): CAPS, CAPZA1, HNRNPM, RPS25, S100A11, SCP2

Column: supplementary_table_4.xlsx-Isth_vs_Amp_Pre-Unnamed_2
Genes (43): ABHD11, ACSF2, ALDH1A2, ANXA1, ANXA11, ANXA4, CCT4, CLIC1, DSTN, EIF3A, EIF3L, GAPDH, GPX1, GSN, GSTA1, HADHA, HSP90AA1, KCTD12, KPNB1, KRT2, LCP1, LRBA, MYL9, NPM1, NUMA1, OGDH, PDLIM1, PDLIM4, PDXK, PHGDH, PRXL2A, RAB5B, RPL12, RPL17, RPL4, S100A11, SELENBP1, SF3A1, SF3B3, TGM2, TPM3, TPPP3, TUBA4A

Column: supplementary_table_4.xlsx-Isth_vs_Amp_Post-Unnamed_2
Genes (78): ABHD11, ACADVL, ACLY, ACSF2, AGR2, AKR1B1, AKR7A2, ALDH18A1, ALDH2, ALDOA, ANXA2, ANXA4, ANXA8, AOX1, APMAP, ATP5F1B, C1QBP, CAPG, CD109, CDH1, CDH2, CKAP4, CKB, CNDP2, COX5B, CSTB, CTNNA1, CYB5R3, CYP27A1, DLST, DYNLRB2, ERLIN2, EXOG, GSN, GSTP1, H1-10, H2BC12, HSD17B10, HSPA2, HSPA5, HSPB1, KCTD12, LAMP2, LCP1, LMNA, LMNB2, LRBA, MATR3, MIF, MYH14, NAXD, NDRG2, NPEPPS, NSFL1C, NUMA1, OVGP1, PDXK, PGD, PGLS, PGM2, PHB1, PHGDH, PNP, PPIA, PPIB, PRXL2A, PSME1, RPL14, RPLP2, RPS18, RTN4, SCAMP3, SCP2, SEC14L3, SF3A1, SND1, TGM2, TPPP3

Column: supplementary_table_4.xlsx-Pre_vs_Post_Isth-Unnamed_2
Genes (19): ACADVL, COPB2, CSTB, CYB5B, DHX9, ERLIN2, HDAC1, LMNA, LMNB2, MACROH2A1, OVGP1, PEBP1, PHB1, PHGDH, PKP2, S100A11, SFPQ, TARS1, TGM1

Column: supplementary_table_4.xlsx-Pre_vs_Post_Amp-Unnamed_2
Genes (36): ACADM, ADD1, ALDH2, ARPC4, ATP5MG, CA2, CANX, CROCC, CYB5R3, DCTN2, EIF3A, EPHX2, FLNA, GAPDH, HADH, HADHA, HNRNPA3, ILF3, LDHB, MYL9, NSFL1C, PARK7, PFN1, PGLS, PNP, PSMB3, PSME1, PSME2, PSPC1, RAB5B, RPS18, S100A2, SEC14L3, SELENBP1, TGM2, TUBA4A
